Paper: PMC11984893
Source: Rummagene, which extracts columns of genes from supplementary tables. Genes are given as human symbols even where the study used another organism, and not in the table's order.

Column: ADVS-12-2415379-s001.docx-3-Antibody
Genes (8): ITGAX PTPRC CD86 CD19 MRC1 CD80 SDC1 CD4
